Source: Rummagene, which extracts columns of genes from supplementary tables. Genes are given as human symbols even where the study used another organism, and not in the table's order.

Genes (11): CCL20, CCL22, CCL5, CD163, CD86, CXCL1, CXCL10, IL10, IL4, IL6, TNF
Column: thnov14p4297s3.xlsx-Sheet1-Gene_Symbol

Paper: PMC11303085
